Gene lists read by software from the paper's tables and supplementary files (Rummagene). Names were converted to human gene symbols, whatever the organism studied; row order is not kept.

Genes (5): CD47, CRIP1, ECH1, FBXW11, H3-3A
Column: v1.xml-Table_2-Genes

Paper: PMC13575954
